Paper: PMC7644105
Source: Rummagene, which extracts columns of genes from supplementary tables. Genes are given as human symbols even where the study used another organism, and not in the table's order.

Column: pgen.1009199.s011.xlsx-Figure_6a-Unnamed_1
Caption: meet the criteria for access to confidential data. Data underlying figures are provided in **S3 Data**  An Excel file with data underlying figures.(XLSX)  Click here for additional data file
Genes (96): ABCF1, ABHD16A, AGER, AGPAT1, AIF1, APOM, ATAT1, ATF6B, ATP6V1G2, BAG6, C2, C4A, C4B, C6orf136, C6orf47, CCHCR1, CFB, CLIC1, CSNK2B, CYP21A2, DDAH2, DDR1, DDX39B, DHX16, DXO, EGFL8, EHMT2, FKBPL, FLOT1, GABBR1, GNL1, GPANK1, GPSM3, GTF2H4, HFE, HLA-A, HLA-B, HLA-C, HLA-E, HLA-F, HLA-G, HSPA1A, HSPA1B, HSPA1L, IER3, LSM2, LST1, LTA, LTB, LY6G5B, LY6G5C, MDC1, MICA, MICB, MRPS18B, MSH5, MUC22, MUCL3, NCR3, NELFE, NEU1, NFKBIL1, NOTCH4, NRM, OR2I1, PBX2, POLR1H, POU5F1, PPP1R10, PPP1R11, PPP1R18, PPT2, PRR3, PRRC2A, PRRT1, PSG1, PSORS1C1, RNF39, RNF5, RPP21, SAPCD1, SKIC2, TCF19, TNF, TNXB, TRIM26, TRIM31, TRIM39, TUBB, UBD, VARS1, VARS2, VWA7, WHR1, ZBTB12, ZNF311
